Paper: PMC13635559
Gene lists read by software from the paper's tables and supplementary files (Rummagene). Names were converted to human gene symbols, whatever the organism studied; row order is not kept.

Column: mmc1.docx-0-Unnamed_0
Genes (24): BRCA2, CCND1, CDH1, CDKN2A, CHEK2, EGFR, ERBB2, ERBB3, ESR1, GAB2, GATA3, MPL, NBN, NF1, NOTCH4, NRAS, PIK3CA, PPP4R2, SPEN, SPRED1, TOP2A, TP53, TSC2, ZFHX3

Column: mmc1.docx-1-Gene
Genes (13): BRCA2, CDH1, CHEK2, EGFR, ERBB2, ERBB3, ESR1, MPL, NOTCH4, PIK3CA, PPP4R2, TP53, ZFHX3
